Paper: PMC11405996
Source: Rummagene, which extracts columns of genes from supplementary tables. Genes are given as human symbols even where the study used another organism, and not in the table's order.

Column: main.nxml-Table_1-Feature
Genes (35): PKM, IDH3A, MT-ATP8, SDHA, LDHA, SLC2A4, PGAM1, SLC2A3, ACO2, MT-CO3, SLC2A1, TOMM20, MT-ND1, TPI1, PGK1, CS, HK2, GAPDH, ALDOA, MT-ATP6, MT-CYB, PFKP, MT-CO2, MT-ND4, FH, SUCLG1, MDH2, SLC16A1, OGDH, MT-ND3, MT-ND2, MT-CO1, GPI, SLC16A3, ENO1
